Paper: PMC10615143 (part 5 of 6)
Gene lists read by software from the paper's tables and supplementary files (Rummagene). Names were converted to human gene symbols, whatever the organism studied; row order is not kept.

Column: iovs-64-13-40_s002.xlsx-RGC-gene
Caption: (Fig. 3F). CSIDE then provides differential expression results split for each individual cell type (**Supplementary File S1**)  Supplement 2
Genes (1853): AAMP, AARS1, AASDHPPT, ABAT, ABCA3, ABHD10, ABHD12, ABHD14A, ABHD17A, ABHD2, ABHD8, ABI2, ABLIM1, ABR, ABTB1, ACADM, ACAT1, ACAT2, ACHE, ACLY, ACO2, ACOT13, ACOT7, ACP1, ACSL4, ACTR10, ACTR1A, ACTR1B, ACTR2, ACYP1, ACYP2, ADAM23, ADAR, ADARB1, ADCY3, ADD2, ADGRL1, ADH5, ADNP, ADRM1, AGAP3, AGPAT1, AHCYL1, AHNAK2, AHSA1, AIG1, AIP, AKAP11, AKAP12, AKAP6, AKAP8L, AKIRIN1, AKIRIN2, AKR1A1, AKR7A2, AKT3, AKTIP, ALDOA, ALDOC, ALKBH5, AMPH, ANAPC11, ANAPC13, ANAPC15, ANAPC5, ANK1, ANK2, ANK3, ANKH, ANKRD11, ANKRD13D, ANKRD17, ANKRD40, ANKRD9, ANXA11, ANXA6, ANXA7, AP1B1, AP1M1, AP1S2, AP2A1, AP2A2, AP2B1, AP2M1, AP2S1, AP3D1, AP3S1, AP3S2, APBA1, APBA2, APBB1, APC, API5, APLP1, APLP2, APOL2, APOO, APP, ARCN1, ARF1, ARF3, ARF5, ARFGAP2, ARFIP2, ARFRP1, ARHGAP35, ARHGAP5, ARHGDIG, ARHGEF12, ARHGEF17, ARHGEF7, ARID1A, ARID1B, ARIH2, ARL1, ARL2, ARL2BP, ARL8A, ARL8B, ARLN, ARMCX3, ARPC1A, ARPC5L, ARPP19, ASH1L, ASPNAT, ATAD1, ATCAY, ATG12, ATG4B, ATG9A, ATMIN, ATOX1, ATP13A2, ATP1A1, ATP1A3, ATP1B1, ATP2A2, ATP2B2, ATP2C1, ATP5F1A, ATP5F1B, ATP5F1C, ATP5F1D, ATP5IF1, ATP5MC1, ATP5MC3, ATP5MF, ATP5MJ, ATP5PB, ATP5PD, ATP5PF, ATP5PO, ATP6AP1, ATP6AP2, ATP6V0A1, ATP6V0B, ATP6V0C, ATP6V0D1, ATP6V0E2, ATP6V1A, ATP6V1B2, ATP6V1C1, ATP6V1D, ATP6V1E1, ATP6V1G2, ATP6V1H, ATP9A, ATPAF1, ATRX, ATXN10, ATXN7L3, ATXN7L3B, AURKAIP1, AZI2, B3GAT1, B3GAT3, B4GALT5, B4GAT1, BABAM1, BAG6, BANF1, BAP1, BASP1, BAZ2A, BCAP29, BCAP31, BCL2L1, BCL2L2, BCL7B, BCLAF1, BECN1, BEX1, BEX2, BEX3, BEX4, BEX5, BLCAP, BLOC1S1, BLOC1S2, BLTP1, BLVRA, BLVRB, BNIP3, BOD1, BOLA3, BORCS7, BPNT2, BRD3OS, BRD4, BRK1, BSCL2, BSG, BTBD2, BTBD6, BTF3L4, BUD23, BUD31, C11orf58, C12orf76, C14orf119, C19orf53, C1QBP, C1orf122, C22orf39, C9orf78, CA11, CAB39, CACYBP, CALB2, CALCOCO1, CALM1, CALM2, CALM3, CALY, CAMK2D, CAMK2G, CAMK2N1, CAMK2N2, CAMKK1, CAMLG, CAMSAP2, CAMTA1, CAND1, CANX, CAPN1, CAPNS1, CAPRIN1, CAPZB, CARD19, CASC3, CAST, CBX5, CBX6, CBX7, CCDC107, CCDC12, CCDC124, CCDC85B, CCDC92, CCM2, CCNDBP1, CCNI, CCNL2, CCT2, CCT3, CCT4, CCT5, CCT6A, CCT7, CCT8, CD151, CD320, CD99L2, CDC123, CDC16, CDC37, CDC42, CDC42BPA, CDC50A, CDIP1, CDIPT, CDK16, CDK5R2, CDKN2D, CDS2, CELF4, CEND1, CENPX, CEP15, CERK, CETN2, CFDP1, CFL1, CFL2, CGGBP1, CHCHD1, CHCHD2, CHCHD5, CHD3, CHD4, CHGA, CHGB, CHID1, CHMP1A, CHMP2A, CHMP3, CHMP4B, CHMP5, CHP1, CHPF, CHST2, CHURC1, CIAO1, CIAPIN1, CIC, CIPC, CISD1, CISD2, CISD3, CKAP4, CKAP5, CLASP1, CLASP2, CLCN3, CLCN4, CLCN6, CLEC2L, CLIP3, CLIP4, CLPP, CLPTM1, CLSTN1, CLTA, CLTB, CLTC, CMAS, CMC2, CMPK1, CNIH1, CNOT1, CNOT7, CNPPD1, CNPY2, CNRIP1, CNST, CNTN1, CNTNAP1, COA1, COA3, COA5, COMMD3, COMMD4, COMMD7, COPA, COPB1, COPE, COPG1, COPRS, COPS2, COPS4, COPS5, COPS6, COPS7A, COPS8, COPS9, COPZ1, COQ4, CORO2B, COX14, COX17, COX4I1, COX5A, COX5B, COX6A1, COX6B1, COX6C, COX7A1, COX7A2, COX7A2L, COX7B, COX7C, COX8A, COXFA4, CPEB4, CPLX1, CPLX2, CPNE1, CPSF6, CREBL2, CREBZF, CRELD1, CRMP1, CS, CSDC2, CSDE1, CSE1L, CSNK1D, CSNK1G2, CSNK2A1, CTBP1, CTIF, CTNND2, CTSA, CTSF, CTTN, CUEDC2, CUL3, CUTA, CUX1, CWC15, CYB5B, CYB5R1, CYB5R3, CYC1, CYCS, CYFIP2, CYGB, DAZAP1, DBNDD1, DCAF11, DCAF7, DCAF8, DCTN1, DCTN2, DCTN3, DCTN5, DCTN6, DCXR, DDAH1, DDHD2, DDT, DDX1, DDX24, DDX42, DEAF1, DEF8, DEGS1, DENND5A, DEXI, DGCR2, DGUOK, DHCR24, DHPS, DHX30, DHX9, DIRAS1, DIRAS2, DLD, DLGAP4, DMAC1, DMTN, DNAJA2, DNAJB14, DNAJB2, DNAJB6, DNAJC10, DNAJC15, DNAJC19, DNAJC4, DNAJC5, DNAJC6, DNAJC7, DNAJC8, DNER, DNM1, DNM1L, DPM2, DPP7, DPY30, DPYSL2, DPYSL4, DPYSL5, DRAP1, DST, DTD1, DUSP26, DUSP3, DUT, DVL1, DYNC1H1, DYNC1I1, DYNC1I2, DYNC1LI1, DYNC1LI2, DYNLL2, DYNLRB1, DYNLT2B, DYNLT3, DYRK1A, EBF1, EBNA1BP2, EBP, ECH1, ECHS1, ECSIT, EDF1, EEF1A2, EEF2, EFR3B, EI24, EID1, EIF1AX, EIF2A, EIF2AK1, EIF2B5, EIF2S2, EIF2S3, EIF3G, EIF3K, EIF3M, EIF4A2, EIF4B, EIF4E, EIF4G1, EIF4G2, EIF4G3, EIF4H, EIF6, ELAVL1, ELAVL3, ELOB, ELOC, EMC2, EMC3, EMC4, EMC6, EMC7, EML1, EML2, ENO2, ENOPH1, ENSA, EPB41L1, EPB41L3, EPDR1, EPM2AIP1, EPN1, EPRS1, EPS15, ERCC1, ERI3, ERLEC1, ERP29, ERVK3-1, ESRRA, ESRRG, ESYT1, ETFB, ETNK1, EXOC7, EXOSC6, FAAP20, FABP3, FADS1, FADS2, FAIM2, FAM120A, FAM168A, FAM168B, FAM20C, FAM219A, FAM219B, FAM234A, FAM32A, FAM50A, FAM89B, FAM91A1, FARSA, FASN, FASTK, FBH1, FBRSL1, FBXL15, FBXL16, FBXL3, FBXL5, FBXO11, FBXO2, FBXO21, FBXO3, FBXO9, FBXW11, FBXW5, FDPS, FDX1, FEM1B, FEZ1, FEZ2, FGF12, FH, FIBP, FIS1, FKBP3, FKBP4, FKBP8, FKBP9, FLII, FLOT1, FLOT2, FLYWCH1, FLYWCH2, FNTA, FOXN3, FRY, FTO, FUBP1, FUNDC2, FXR1, FXR2, FYTTD1, G3BP2, G6PC3, GABARAPL1, GABARAPL2, GABBR1, GABRG2, GADD45GIP1, GAK, GAMT, GANAB, GAP43, GAPDH, GAS6, GBA2, GBE1, GBF1, GDAP1, GDE1, GDI1, GDI2, GGNBP2, GHITM, GIPC1, GIT1, GLG1, GLRX3, GLRX5, GLS, GLYR1, GNAS, GNAZ, GNB5, GNG3, GNPTG, GOLGA2, GOLGB1, GORASP2, GOT1, GPAA1, GPBP1, GPC1, GPI, GPR108, GPR12, GPR162, GPRASP1, GPRC5B, GPS1, GRAMD1A, GRAMD1B, GRB2, GRHPR, GRIN1, GRINA, GRK2, GRSF1, GSK3A, GSK3B, GSPT1, GSTA4, GTF2A2, GTF2F1, GTF2H5, GTF2I, GTF3A, GYG1, HABP4, HACD3, HADHA, HAGH, HAGHL, HARS1, HAX1, HCFC1R1, HCN1, HCN2, HDAC2, HDAC5, HDAC6, HDDC2, HDHD2, HDLBP, HEBP2, HECTD1, HECTD4, HERC1, HGS, HIF1A, HIGD1A, HIGD2A, HIKESHI, HINT2, HK1, HM13, HMGCR, HMOX2, HNRNPD, HNRNPDL, HNRNPUL2, HR, HRAS, HSBP1, HSD17B12, HSP90AA1, HSPA12A, HSPA13, HSPA4, HSPA4L, HSPA9, HTATSF1, HUWE1, IAH1, IARS1, ICMT, IDH3A, IDH3B, IDH3G, IDS, IFI27L1, IFI27L2, IGIP, IGSF8, IK, IMMT, IMP3, IMP4, INA, INAFM1, INPP4A, INPP5A, INPP5F, INPP5J, INTS11, IPO13, IPO5, IPO7, IPO9, IQSEC1, IQSEC3, IRF3, IRX2, ISCA1, ISCU, ITFG1, ITGB1BP1, ITPK1, JAGN1, JAK1, JKAMP, JMJD8, KAT8, KCNA2, KCNAB2, KCNC2, KCTD10, KCTD17, KCTD2, KDELR1, KEAP1, KGD4, KHDRBS1, KIAA0232, KIAA0319L, KIAA0513, KIAA1191, KIDINS220, KIF1A, KIF1B, KIF21A, KIF3A, KIF3C, KIF5A, KIF5B, KIF5C, KIFAP3, KLC1, KLC2, KLHDC2, KLHDC3, KMT2A, KPNA1, KPNB1, KTN1, L1CAM, LAMTOR1, LAMTOR2, LAMTOR3, LAMTOR5, LANCL1, LARP1, LARP6, LARS1, LCMT1, LDHA, LDHB, LDOC1, LETMD1, LGALS1, LGALS8, LGI3, LIN7A, LIN7B, LINGO1, LMBRD1, LNPEP, LONP1, LPIN1, LRP8, LRPAP1, LRPPRC, LRRC47, LSM1, LSM10, LSM2, LSM3, LSM4, LSM5, LSM7, LSS, LTAP1, LUC7L, LYNX1, LYPLA2, MACF1, MAD1L1, MADD, MAF1, MAGED1, MAGED2, MAGEF1, MAGEH1, MANBAL, MAP1A, MAP1B, MAP1LC3A, MAP1LC3B, MAP2K2, MAP3K12, MAP3K13, MAP4, MAP7D1, MAPK1, MAPK3, MAPK8IP1, MAPK8IP2, MAPK8IP3, MAPK9, MAPRE2, MAPRE3, MAPT, MARCHF2, MARCHF6, MARCKS, MARK1, MARK3, MAST1, MAT2B, MAX, MAZ, MBD3, MBNL2, MCF2L, MCRIP1, MCRIP2, MCTS1, MDH1, MDH2, MEA1, MEAF6, MED15, MED29, MED4, MEF2A, METTL26, MFN2, MFSD6, MGAT5, MGLL, MGST3, MIEN1, MIF, MKKS, MKLN1, MKRN1, MLF2, MLLT11, MLST8, MMAB, MMADHC, MMP24OS, MOAP1, MOB2, MOCS2, MORF4L1, MORN2, MPC1, MPC2, MPRIP, MPV17, MRFAP1, MRFAP1L1, MRPL10, MRPL12, MRPL13, MRPL15, MRPL17, MRPL18, MRPL2, MRPL20, MRPL21, MRPL22, MRPL23, MRPL24, MRPL27, MRPL28, MRPL33, MRPL34, MRPL36, MRPL4, MRPL40, MRPL41, MRPL43, MRPL51, MRPL52, MRPL54, MRPL55, MRPL57, MRPS11, MRPS15, MRPS18B, MRPS18C, MRPS21, MRPS23, MRPS24, MRPS26, MRPS33, MRPS34, MRPS7, MSL1, MSRB2, MT-ATP8, MT-ND2, MT-ND4L, MT-ND5, MT3, MTCH1, MTCH2, MTDH, MTFR1L, MTIF3, MTPN, MTURN, MTX2, MVD, MYCBP2, MYG1, MYH10, MYL6B, MYO5A, MZT2A, MZT2B, N4BP2L2, NAA10, NAA20, NAA38, NAB1, NAGK, NAP1L1, NAP1L2, NAP1L3, NAP1L4, NAP1L5, NAPA, NAPB, NAPG, NARS1, NAT14, NAXE, NBDY, NBR1, NCAM1, NCBP2, NCDN, NCKAP1, NCOA4, NCOA7, NCOR1, NCOR2, NCS1, NDEL1, NDFIP1, NDN, NDRG3, NDRG4, NDUFA1, NDUFA10, NDUFA11, NDUFA12, NDUFA13, NDUFA2, NDUFA3, NDUFA5, NDUFA6, NDUFA8, NDUFA9, NDUFAB1, NDUFAF3, NDUFAF4, NDUFAF8, NDUFB10, NDUFB11, NDUFB2, NDUFB3, NDUFB4, NDUFB6, NDUFB7, NDUFB8, NDUFB9, NDUFC2, NDUFS1, NDUFS2, NDUFS3, NDUFS4, NDUFS5, NDUFS6, NDUFS7, NDUFS8, NDUFV1, NDUFV3, NEBL, NEDD8, NEFH, NEFL, NEFM, NFASC, NFE2L1, NFIC, NFU1, NGRN, NHP2, NICOL1, NIPAL3, NIPSNAP2, NISCH, NLGN2, NOL3, NOL7, NOMO1, NONO, NPEPPS, NPLOC4, NPTN, NQO2, NR1D2, NR1H2, NR2F6, NRBP1, NRCAM, NRDC, NREP, NRIP3, NRN1, NRSN2, NSF, NSG1, NSMCE1, NSMF, NT5C, NTPCR, NUBP2, NUCLEOLIN, NUDC, NUDCD3, NUDT14, NUDT16, NUDT16L1, NUDT21, NUDT3, NUMA1, NUTF2, OBSL1, OCIAD1, OGA, OGDH, OGDHL, OGFR, OGT, OLA1, OLFM1, OPA1, OPCML, OPTN, OS9, OSBPL1A, OSBPL2, OTUB1, OTUD5, OXR1, P4HTM, PABPN1, PACS2, PACSIN1, PAFAH1B1, PAFAH1B2, PAIP1, PAIP2, PALM, PAM, PAM16, PARK7, PARP6, PAX6, PCBP3, PCDH9, PCMT1, PCNP, PCP4, PCP4L1, PCSK1N, PCYOX1, PCYT2, PDAP1, PDCD5, PDCD6, PDCD6IP, PDE4DIP, PDHA1, PDHB, PDK2, PDXK, PDZD11, PDZD8, PEF1, PEPD, PEX19, PFDN1, PFDN2, PFDN4, PFDN6, PFKL, PFKM, PFKP, PFN2, PGAM1, PGAP4, PGK1, PGP, PGRMC1, PGRMC2, PHB1, PHB2, PHF20, PHPT1, PHYH, PHYHIPL, PI4KA, PI4KB, PIGT, PIN1, PINK1, PIP4K2B, PIP4P1, PIP4P2, PIP5K1C, PITHD1, PITRM1, PJA2, PKD1, PKM, PLBD2, PLCH2, PLD3, PLEC, PLEKHA3, PLEKHA6, PLEKHB2, PLEKHJ1, PLEKHM2, PMM1, PMPCB, PMVK, PNKD, PNMA1, PNMA2, PNMA6A, PNMA8A, PNN, PODXL2, POGK, POGZ, POLD2, POLDIP2, POLR2B, POLR2C, POLR2E, POLR2I, POLR2K, POMGNT1, POP7, PPA2, PPFIA3, PPIA, PPIE, PPM1A, PPM1G, PPM1K, PPME1, PPP1R11, PPP1R12B, PPP1R12C, PPP1R2, PPP1R7, PPP2CA, PPP2CB, PPP2R1A, PPP2R2C, PPP2R2D, PPP2R5B, PPP3CB, PPP5C, PPP6R2, PPP6R3, PPT1, PQBP1, PRAF2, PRDX2, PRDX3, PRDX5, PRELID1, PREPL, PRKACA, PRKACB, PRKAR1A, PRKAR1B, PRKCSH, PRKCZ, PRKDC, PRKRA, PRMT2, PRPF19, PRPF31, PRPF6, PRPF8, PRPH, PRRC2A, PRRC2B, PRUNE2, PSAP, PSD3, PSMA1, PSMA3, PSMA4, PSMA5, PSMA7, PSMB1, PSMB2, PSMB3, PSMB4, PSMB5, PSMB6, PSMB7, PSMC1, PSMC2, PSMC3, PSMC4, PSMC5, PSMC6, PSMD1, PSMD11, PSMD12, PSMD13, PSMD14, PSMD2, PSMD3, PSMD4, PSMD6, PSMD7, PSMD8, PSME3IP1, PSMF1, PSMG2, PTGES2, PTGES3, PTOV1, PTPA, PTPN11, PTPRA, PTPRN, PTPRN2, PTRHD1, PTS, PUF60, PUM1, PVALB, PYGB, QRICH1, RAB11A, RAB11B, RAB14, RAB1A, RAB1B, RAB2A, RAB31, RAB3A, RAB4A, RAB5B, RAB6A, RAB6B, RABAC1, RABEP1, RABL6, RAC1, RAD23A, RAD23B, RALY, RAN, RANBP1, RANBP2, RANGAP1, RAP1GAP, RAP1GDS1, RB1CC1, RBCK1, RBFOX2, RBM10, RBM25, RBPMS, RBX1, RCAN2, RCOR3, REEP1, REEP2, REEP5, RELL2, REPIN1, REPS2, RER1, RETREG2, RETREG3, REX1BD, RGS11, RGS3, RHEB, RHOQ, RIC8A, RIMKLA, RNASEK, RNF10, RNF11, RNF126, RNF13, RNF145, RNF146, RNF157, RNF167, RNF187, RNF220, RNF5, RNF7, RNH1, RNPS1, ROGDI, RPA1, RPA3, RPAIN, RPN2, RPP25, RPRD1A, RPS19BP1, RRAGA, RSL24D1, RSRC2, RTCB, RTF2, RTL8A, RTL8C, RTN1, RTN3, RTN4, RTRAF, RUFY3, RUNDC3A, RUSC1, RUSC2, RUSF1, RUVBL2, RWDD1, RXRB, RXRG, SAE1, SAFB, SAMD14, SAT2, SC5D, SCAMP3, SCAND1, SCAP, SCARB2, SCD, SCD5, SCG3, SCG5, SCN1B, SCOC, SCRN1, SCRT1, SCYL1, SDHA, SDHAF2, SDHB, SDHC, SDR39U1, SEC16A, SEC23A, SEC31A, SEC61A1, SEC61G, SELENOH, SELENOT, SEM1, SENP6, SEPHS2, SERGEF, SERINC1, SERINC3, SERP2, SESN3, SET, SEZ6, SEZ6L2, SF3B1, SF3B2, SF3B3, SF3B5, SFXN3, SGTA, SGTB, SH2B1, SH3BGRL2, SH3GL2, SH3GLB2, SHARPIN, SHISA4, SHTN1, SIGIRR, SIGMAR1, SIRT2, SKA2, SKIC8, SKP1, SLC17A6, SLC1A4, SLC22A17, SLC25A1, SLC25A11, SLC25A12, SLC25A28, SLC25A3, SLC25A36, SLC25A39, SLC25A4, SLC25A46, SLC25A5, SLC25A6, SLC30A9, SLC38A10, SLC39A13, SLC39A7, SLC41A3, SLC48A1, SLC4A3, SLC6A15, SLC6A17, SLC9A6, SLU7, SLX9, SMARCA2, SMARCA4, SMARCA5, SMARCB1, SMARCD3, SMIM12, SMIM13, SMIM14, SMIM19, SMIM26, SMIM29, SMIM7, SMPD1, SMS, SMYD2, SNAP25, SNAP91, SNAPIN, SNCA, SNCB, SNCG, SND1, SNF8, SNPH, SNRK, SNRNP200, SNRNP25, SNRPA1, SNRPC, SNRPD1, SNRPD2, SNRPE, SNRPN, SNU13, SNX17, SNX5, SOD1, SON, SORL1, SORT1, SPAG7, SPAG9, SPART, SPCS2, SPG7, SPIN1, SPOCK2, SPRYD3, SPSB3, SPTAN1, SPTBN1, SPTBN2, SPTBN4, SQLE, SREBF1, SREBF2, SRI, SRM, SRP68, SRP72, SRPRA, SRRM2, SRRM3, SRSF11, SRSF9, SSB, SSBP1, SSNA1, SSR3, SSRP1, SSU72, ST13, STARD10, STAT1, STAU1, STIP1, STK11, STK25, STK39, STMN2, STMN3, STOML2, STRAP, STUB1, STX16, STX1B, STX7, STX8, STXBP1, STXBP5, SUCLA2, SUCLG1, SUGP2, SUGT1, SULT4A1, SUMO1, SUMO3, SUPT16H, SUPT4H1, SUPT6H, SURF1, SURF2, SURF4, SV2A, SV2C, SYBU, SYN1, SYN2, SYNGR3, SYNJ1, SYP, SYT1, SYT11, SYT13, SYT2, SYT4, TADA3, TAF7, TAF9, TAGLN3, TANC1, TAOK1, TAX1BP1, TBC1D9, TBC1D9B, TBCA, TBCB, TCEA2, TCEAL2, TCEAL3, TCEAL7, TCEAL8, TCF25, TCP1, TERF2IP, TESK1, TFG, TFRC, TGOLN2, THOC7, THRA, THRAP3, THY1, TIAL1, TIMM10, TIMM13, TIMM17A, TIMM23, TIMM8B, TIMMDC1, TKT, TM2D1, TM2D3, TM9SF2, TM9SF3, TMCC2, TMEM120A, TMEM126B, TMEM127, TMEM130, TMEM141, TMEM147, TMEM14C, TMEM160, TMEM163, TMEM167A, TMEM167B, TMEM183A, TMEM208, TMEM222, TMEM245, TMEM259, TMEM47, TMEM59L, TMEM63B, TMEM9, TMEM9B, TMOD2, TMX2, TMX4, TNIP1, TNPO2, TOLLIP, TOM1L2, TOMM20, TOMM22, TOMM40, TOMM5, TOMM70, TOR1AIP2, TPD52L2, TPGS2, TPI1, TPPP3, TPRG1L, TRAP1, TRAPPC1, TRAPPC12, TRAPPC2L, TRAPPC3, TRAPPC4, TRAPPC6A, TRIM2, TRIM36, TRIM37, TRIM44, TRIP12, TRIR, TRMT112, TRPC4AP, TSC2, TSG101, TSNAX, TSPAN5, TSPAN7, TSPYL1, TSR2, TSR3, TTC1, TTC19, TTC3, TTC7B, TTC9B, TUB, TUBA1A, TUBA1B, TUBA4A, TUBB, TUBB2A, TUBB4A, TUBG1, TUBGCP2, TUFM, TUSC2, TUSC3, TXN2, TXNDC15, TXNL1, TXNL4A, UBA1, UBA3, UBAC1, UBAP1, UBAP2L, UBE2D2, UBE2E1, UBE2E2, UBE2G1, UBE2H, UBE2J2, UBE2K, UBE2L3, UBE2M, UBE2N, UBE2Q1, UBE2V1, UBE2V2, UBE2Z, UBE4A, UBL5, UBQLN1, UBQLN2, UBR3, UBR5, UBXN1, UBXN6, UCHL1, UFC1, UFD1, UGP2, ULK3, UPF3A, UQCR11, UQCRC1, UQCRC2, UQCRFS1, UQCRQ, UROD, UROS, USF2, USO1, USP11, USP14, USP22, USP33, USP47, USP5, USP7, USP9X, VAMP1, VAPA, VAPB, VBP1, VCP, VDAC1, VDAC2, VDAC3, VEGFB, VKORC1, VMA21, VMA22, VPS25, VPS26B, VPS28, VPS29, VPS35, VPS39, VPS4A, VPS51, VSNL1, VTI1B, VWC2, WAC, WASF3, WASHC1, WASHC3, WASL, WBP11, WBP2, WDR13, WDR33, WDR45, WDR6, WDR82, WDTC1, WFS1, WIPI2, WNK1, WNK2, WRNIP1, WSB2, XPO1, XRCC5, XRCC6, YARS1, YIF1A, YIF1B, YIPF3, YIPF4, YPEL3, YTHDF2, YWHAB, YWHAE, YWHAG, YWHAH, YWHAZ, YY1, ZBED11, ZBTB4, ZBTB7A, ZC3H15, ZER1, ZFHX3, ZFR, ZFTRAF1, ZFYVE27, ZMAT2, ZMYND11, ZNF32, ZNF358, ZNF428, ZNF580, ZNF664, ZNHIT1, ZRANB1, ZYG11B

Column: iovs-64-13-40_s002.xlsx-Rod-gene
Caption: (Fig. 3F). CSIDE then provides differential expression results split for each individual cell type (**Supplementary File S1**)  Supplement 2
Genes (1694): AAK1, AAMP, AARS1, ABCA4, ABCA7, ABCG4, ABHD10, ABHD12, ABHD14A, ABHD17A, ABHD8, ABI2, ABLIM1, ABTB1, ACAP3, ACAT2, ACO2, ACOT13, ACP1, ACSL6, ACTR10, ACTR2, ACYP1, ACYP2, ADCY1, ADD1, ADIPOR1, ADNP, ADRM1, AFF1, AFF4, AGPAT1, AGPAT3, AHCYL1, AHI1, AHSA1, AIG1, AIP, AIPL1, AK6, AKAP11, AKAP8L, AKAP9, AKIRIN1, AKR1A1, AKT2, AKT3, AKTIP, ALKBH5, ALKBH7, AMPH, ANAPC11, ANAPC13, ANAPC15, ANAPC16, ANAPC5, ANK2, ANK3, ANKH, ANKRD10, ANKRD11, ANKRD12, ANKRD17, ANP32A, ANP32E, AP1B1, AP1M1, AP1S2, AP2A2, AP2M1, AP3S1, AP3S2, APBB1, API5, APLP2, APOO, ARCN1, ARF3, ARF5, ARFGAP1, ARFGAP2, ARFIP2, ARFRP1, ARGLU1, ARHGAP5, ARHGEF12, ARHGEF7, ARHGEF9, ARID1A, ARID1B, ARIH2, ARL1, ARL2, ARL2BP, ARL3, ARL4D, ARL6IP5, ARLN, ARPC5L, ARPP19, ASH1L, ATAD1, ATF4, ATG12, ATG13, ATG4B, ATG9A, ATN1, ATP1B2, ATP2C1, ATP5F1A, ATP5F1B, ATP5F1C, ATP5F1D, ATP5F1E, ATP5IF1, ATP5MC1, ATP5MC2, ATP5MC3, ATP5ME, ATP5MF, ATP5MG, ATP5MJ, ATP5PB, ATP5PD, ATP5PF, ATP5PO, ATP6AP1, ATP6AP2, ATP6V0A1, ATP6V0B, ATP6V0C, ATP6V0E2, ATP6V1A, ATP6V1B2, ATP6V1C1, ATP6V1D, ATP6V1E1, ATP6V1G1, ATP6V1H, ATPAF1, ATRX, ATXN10, ATXN7L3B, AURKAIP1, AZIN1, B3GAT3, BABAM1, BACC1, BAD, BAG6, BANF1, BAZ2A, BBS2, BCAS2, BCL2L1, BCLAF1, BEX1, BEX2, BEX4, BEX5, BHLHE41, BICDL1, BIN1, BLCAP, BLOC1S1, BLOC1S2, BLTP1, BLVRA, BMI1, BNIP2, BNIP3, BNIP3L, BOLA3, BORCS7, BPNT2, BRD3OS, BRWD1, BSG, BTBD6, BTF3L4, BUD23, BUD31, BZW2, C11orf58, C12orf76, C14orf119, C15orf61, C18orf32, C19orf53, C1QBP, C1orf122, C22orf39, C2CD2, C9orf78, CAB39, CABP5, CACNA1F, CACNA2D4, CACYBP, CADM1, CADM2, CALCOCO1, CALCOCO2, CALM2, CAMK1D, CAMK2D, CAMK2G, CAMKK1, CAMLG, CAMSAP1, CAMTA1, CAND1, CANX, CAPZB, CARD19, CASC3, CBX3, CBX7, CCDC107, CCDC12, CCDC124, CCDC85B, CCNDBP1, CCNG2, CCNI, CCNL2, CCPG1, CCS, CCT2, CCT3, CCT4, CCT5, CCT6A, CCT7, CCT8, CCZ1, CD47, CDC123, CDC16, CDC34, CDC50A, CDHR1, CDIPT, CDK16, CDK5R2, CDKN2D, CENPX, CEP15, CEP170B, CETN2, CFAP36, CFDP1, CFL2, CGGBP1, CHCHD1, CHCHD10, CHCHD2, CHCHD5, CHD2, CHD4, CHD9, CHID1, CHLSN, CHMP1A, CHMP2A, CHMP3, CHMP5, CHTOP, CHURC1, CIAO1, CIPC, CIRBP, CISD1, CISD2, CISD3, CKAP4, CKAP5, CKB, CLASP1, CLASP2, CLCN3, CLK1, CLPP, CLPTM1, CLSTN1, CLTA, CLUL1, CMAS, CMC2, CMPK1, CNBP, CNGA1, CNGB1, CNIH1, CNNM4, CNOT1, CNOT7, CNPY2, CNRIP1, CNST, COA1, COA3, COA5, COBLL1, COMMD3, COMMD4, COMMD7, COPA, COPB1, COPB2, COPE, COPRS, COPS2, COPS4, COPS5, COPS6, COPS7A, COPS8, COPS9, COPZ1, COQ4, COX11, COX14, COX17, COX20, COX4I1, COX5A, COX5B, COX6A1, COX6B1, COX6C, COX7A1, COX7A2, COX7A2L, COX7B, COX7C, COX8A, COXFA4, CPE, CPEB4, CPLX3, CPSF6, CREBL2, CREBZF, CREG1, CRX, CS, CSDE1, CSE1L, CSKMT, CSNK1A1, CSNK1G2, CTBP1, CTSA, CUEDC2, CUL1, CUL3, CUTA, CUX1, CWC15, CYB5B, CYB5R1, CYC1, CYCS, DAP3, DARS1, DAZAP1, DBNL, DCAF11, DCAF8, DCTN2, DCTN3, DCTN5, DCTN6, DCXR, DDB1, DDC, DDRGK1, DDT, DDX1, DDX17, DDX24, DDX39B, DDX42, DDX6, DEF8, DEFB119, DENND2B, DGKE, DGUOK, DHPS, DHX30, DHX9, DLD, DLGAP4, DMAC1, DMD, DNAJA2, DNAJB14, DNAJB2, DNAJB6, DNAJC10, DNAJC19, DNAJC4, DNAJC5, DNAJC7, DNAJC8, DNM1, DNM1L, DPM2, DPM3, DPY30, DRAP1, DRD4, DRG1, DTD1, DTNBP1, DTX3, DUSP26, DUT, DYNC1I2, DYNC1LI1, DYNLL2, DYNLRB1, DYNLT2B, DYNLT3, DYRK1A, EAPP, EBNA1BP2, ECHDC2, ECHS1, ECSIT, EDF1, EGLN1, EI24, EID1, EIF1AX, EIF1B, EIF2A, EIF2AK1, EIF2B5, EIF2S2, EIF2S3, EIF3F, EIF3G, EIF3H, EIF3K, EIF3M, EIF4A2, EIF4B, EIF4E, EIF4G2, EIF4G3, EIF4H, EIF6, ELAVL1, ELOB, ELOC, ELOVL4, EMC2, EMC3, EMC4, EMC6, EMC7, EML1, EML2, ENO2, ENOPH1, ENSA, ENY2, EPB41, EPB41L2, EPM2AIP1, EPN1, EPRS1, EPS15, ERCC1, ERG28, ERH, ERI3, ERLEC1, ERP29, ERVK3-1, ESD, ESRRG, ETFB, ETNK1, EVL, EXOC7, EXOSC6, EZH1, FAAP20, FAIM, FAM120A, FAM168A, FAM168B, FAM169A, FAM219B, FAM32A, FAM3C, FAM50A, FAM91A1, FARSA, FASTK, FBH1, FBRSL1, FBXL15, FBXL5, FBXO11, FBXO21, FBXO3, FBXO32, FBXO9, FBXW11, FDPS, FDX1, FH, FIBP, FIS1, FKBP3, FKBP4, FKBP8, FLOT2, FLYWCH1, FMC1, FNTA, FOXO3, FTO, FUBP1, FUNDC2, FXR1, FXR2, FYTTD1, G3BP2, G6PD, GABARAPL1, GABARAPL2, GADD45GIP1, GAK, GAMT, GANAB, GAPDH, GBA2, GBF1, GDAP1, GDE1, GDPD5, GGA2, GGNBP2, GHITM, GIPC1, GLG1, GLRX3, GLRX5, GLS, GLYR1, GNAT1, GNAZ, GNB1, GNB5, GNG3, GNGT1, GNPTG, GOLGA2, GOLGA4, GOLGA8A, GOLGB1, GORASP2, GPAA1, GPBP1, GPR108, GPR137B, GPRASP1, GPS1, GPSM1, GRAMD1B, GRB10, GRHPR, GRINA, GRSF1, GTF2A2, GTF2H5, GTF2I, GTPBP1, H2AZ2, H3-3A, HABP4, HADHA, HADHB, HAGH, HARS1, HAX1, HCFC1R1, HCN1, HDAC2, HDAC5, HDAC6, HDGF, HDHD2, HEBP2, HECTD1, HECTD4, HERC1, HGS, HIGD1A, HIGD2A, HIKESHI, HINT2, HIPK1, HK1, HMGB2, HMGN1, HMGN2, HMOX2, HNRNPA2B1, HNRNPA3, HNRNPC, HNRNPD, HNRNPDL, HNRNPH2, HNRNPK, HNRNPR, HNRNPU, HNRNPUL1, HNRNPUL2, HOOK1, HP1BP3, HPRT1, HRAS, HS6ST1, HSBP1, HSBP1L1, HSP90AA1, HSPA13, HSPA4, HSPA4L, HSPD1, HSPE1, HSPH1, HTATSF1, IARS1, ICMT, IDH3A, IDH3B, IDH3G, IER3IP1, IFI27L1, IFI27L2, IFT22, IFT57, IGF1R, IK, ILF3, IMMP1L, IMMT, IMP3, IMP4, IMPDH1, IMPG1, IMPG2, INAFM1, INPP5F, INTS10, INTS11, IP6K1, IP6K2, IPO13, IPO5, IPO7, IPO9, IQSEC1, IRF3, ISCA1, IST1, ITFG1, JAGN1, JAM3, JKAMP, JTB, KARS1, KAT8, KCNB1, KDM3B, KEAP1, KGD4, KHDRBS1, KIAA0232, KIAA0319L, KIAA1191, KIF1B, KIF3A, KIF5B, KIFC3, KLHDC2, KLHDC3, KMT2A, KPNA1, KPNA4, KPNB1, KTN1, KXD1, LAMTOR1, LAMTOR2, LAMTOR3, LAMTOR4, LAMTOR5, LANCL1, LAPTM4B, LARS1, LCMT1, LDHA, LDOC1, LENG8, LGALSL, LIN7B, LIN7C, LMAN1, LMBRD1, LNPEP, LONP1, LPCAT1, LRPAP1, LRRC47, LSM1, LSM10, LSM14A, LSM2, LSM3, LSM4, LSM5, LSM7, LTAP1, LUC7L, LUC7L3, LYPLA2, LZTS3, MAB21L1, MACF1, MACROH2A1, MADD, MAF1, MAGEF1, MAK, MAN2A2, MANBAL, MAP1LC3A, MAP1LC3B, MAP2K2, MAP3K12, MAP3K13, MAP7D1, MAPK3, MAPRE3, MARCHF6, MARCHF9, MARK3, MAT2B, MAX, MAZ, MBD6, MBNL2, MBTPS1, MCRIP1, MCTS1, MCUR1, MDH2, MEA1, MEAF6, MED29, MED4, MEF2D, METTL26, MFGE8, MFN2, MGST3, MIF, MKKS, MKLN1, MLF2, MLLT11, MLLT6, MLST8, MMADHC, MMP24OS, MOAP1, MOK, MORF4L1, MORN2, MPC1, MPC2, MPP4, MRFAP1, MRFAP1L1, MRPL10, MRPL12, MRPL13, MRPL15, MRPL17, MRPL18, MRPL2, MRPL20, MRPL21, MRPL22, MRPL23, MRPL24, MRPL27, MRPL28, MRPL33, MRPL34, MRPL36, MRPL4, MRPL40, MRPL41, MRPL43, MRPL51, MRPL52, MRPL54, MRPL57, MRPS11, MRPS15, MRPS18B, MRPS18C, MRPS21, MRPS23, MRPS24, MRPS25, MRPS26, MRPS33, MRPS34, MRPS7, MSI1, MSI2, MSL1, MSRB2, MT-ATP8, MT-ND2, MT-ND4L, MT-ND5, MT3, MTCH2, MTCL1, MTDH, MTFR1L, MTIF3, MTPN, MTX2, MXD4, MYG1, MYH10, MYL6, MYL6B, MYO9B, MZT2A, MZT2B, N4BP2L2, NAA20, NAA38, NAB1, NACA, NAGK, NAP1L1, NAP1L4, NAPA, NAPB, NAPG, NARS1, NAXE, NBDY, NBEA, NBR1, NCBP2, NCKAP1, NCOA1, NCOA4, NCOR1, NCOR2, NDEL1, NDFIP1, NDRG3, NDUFA1, NDUFA10, NDUFA11, NDUFA12, NDUFA13, NDUFA2, NDUFA3, NDUFA5, NDUFA6, NDUFA8, NDUFA9, NDUFAB1, NDUFAF3, NDUFAF4, NDUFAF8, NDUFB1, NDUFB10, NDUFB11, NDUFB2, NDUFB3, NDUFB4, NDUFB6, NDUFB7, NDUFB8, NDUFB9, NDUFC1, NDUFC2, NDUFS1, NDUFS2, NDUFS3, NDUFS4, NDUFS5, NDUFS6, NDUFS7, NDUFS8, NDUFV1, NDUFV3, NECAP1, NEDD8, NELFE, NELL2, NEURL1, NEUROD1, NFASC, NFU1, NHP2, NKTR, NLGN2, NME3, NOL3, NOL7, NONO, NOP53, NPEPPS, NPTN, NR1D2, NR2F6, NRBP1, NRDC, NRL, NRSN2, NSF, NT5C, NT5C2, NTNG2, NTPCR, NUBP2, NUCKS1, NUCLEOLIN, NUDC, NUDCD3, NUDT14, NUDT16, NUDT16L1, NUDT21, NUFIP2, NUMA1, OAZ2, OCIAD1, OCIAD2, OGA, OGFR, OLA1, OPA1, OPTN, ORMDL1, OS9, OSBP2, OSBPL1A, OTUB1, OTX2, OXR1, P4HTM, PA2G4, PABPC4, PACSIN1, PAFAH1B2, PAIP1, PAIP2, PAM16, PAPOLA, PAQR4, PARK7, PARP6, PAXX, PCBP2, PCBP3, PCBP4, PCM1, PCMTD2, PCNA, PCNP, PDAP1, PDCD4, PDCD5, PDCD6IP, PDE4DIP, PDE6A, PDE6B, PDE6G, PDHA1, PDHB, PDZD11, PDZD8, PEA15, PEF1, PET100, PEX19, PFDN2, PFDN4, PFDN5, PFDN6, PFKL, PFKM, PFKP, PGAM1, PGP, PGRMC1, PGRMC2, PHB1, PHB2, PHC1, PHF1, PHF20, PHPT1, PHYH, PI4KB, PIGH, PIGS, PIGT, PIK3R1, PIN1, PIN4, PINK1, PIP4P1, PIP5K1C, PITHD1, PITPNM1, PITRM1, PJA2, PKM, PLA2G4C, PLCD3, PLCH2, PLEKHA3, PLEKHB1, PLEKHB2, PLEKHJ1, PMM1, PMPCB, PMVK, PNISR, PNMA1, PNMA8A, PNN, PNRC2, PODXL, POGK, POGZ, POLD2, POLDIP2, POLE4, POLR1D, POLR2B, POLR2C, POLR2E, POLR2G, POLR2I, POLR2K, POMGNT1, POMP, POP7, PPA2, PPFIA2, PPIA, PPIE, PPM1A, PPM1B, PPM1G, PPME1, PPP1CC, PPP1R11, PPP1R2, PPP1R7, PPP2CA, PPP2R2B, PPP2R2D, PPP3CB, PPP4R3B, PPP5C, PPP6R3, PQBP1, PRCD, PRDX1, PRDX2, PRDX5, PRELID1, PRKACA, PRKACB, PRKDC, PRKRA, PRMT1, PRMT2, PROM1, PRP4K, PRPF19, PRPF31, PRPF6, PRPF8, PRPH2, PRRC2A, PRRC2B, PSD, PSENEN, PSIP1, PSMA1, PSMA3, PSMA4, PSMA5, PSMA7, PSMB1, PSMB2, PSMB3, PSMB4, PSMB5, PSMB6, PSMB7, PSMC1, PSMC2, PSMC3, PSMC4, PSMC5, PSMC6, PSMD12, PSMD13, PSMD14, PSMD3, PSMD4, PSMD6, PSMD7, PSMD8, PSME3IP1, PSMF1, PSMG2, PTGES2, PTGES3, PTOV1, PTP4A3, PTPN13, PTPRA, PTRHD1, PTS, PUM1, PUM2, PURB, PXN, PYCR2, PYURF, QRICH1, RAB11B, RAB14, RAB18, RAB1A, RAB1B, RAB2A, RAB3A, RAB4A, RAB5B, RAB6A, RABEP1, RABGEF1, RABL6, RAD21, RAD23A, RAD23B, RAF1, RALY, RAN, RANBP1, RANBP2, RANGAP1, RANGRF, RAP1GDS1, RASSF2, RAX2, RB1CC1, RBBP4, RBBP7, RBCK1, RBM10, RBM23, RBM25, RBM39, RBM4, RBM42, RBM5, RBMX, RBP3, RBPJ, RBX1, RCOR3, RCVRN, RD3, RDH12, REEP2, REEP6, REPIN1, RERE, RETREG2, RETREG3, REX1BD, RGS11, RHO, RHOT2, RIC8A, RIMS2, RNASEK, RNF10, RNF11, RNF126, RNF13, RNF145, RNF146, RNF167, RNF187, RNF220, RNF5, RNF7, RNH1, RNPS1, ROGDI, ROM1, ROMO1, RP1, RPA1, RPA3, RPAIN, RPL6, RPN2, RPP25, RPRD1A, RPS13, RPS15, RPS19BP1, RPS5, RPS7, RRAGA, RSL24D1, RSRC2, RSRP1, RTBDN, RTCB, RTF2, RTL8A, RTL8C, RTRAF, RUFY3, RUSF1, RUVBL2, RWDD1, RXRB, SAFB, SAFB2, SAG, SAMD11, SAT2, SCAF11, SCAMP1, SCAMP5, SCAND1, SCAP, SCARB2, SCOC, SCYL1, SDF4, SDHA, SDHAF2, SDHB, SDHC, SDR39U1, SEC16A, SEC22B, SEC23A, SEC31A, SEC61G, SEC62, SELENOF, SELENOK, SELENOT, SELENOW, SEM1, SEMA7A, SENP6, SEPHS2, SERBP1, SERGEF, SERINC1, SERP2, SET, SETD3, SEZ6L2, SF1, SF3A1, SF3B1, SF3B2, SF3B3, SF3B5, SF3B6, SFXN3, SGIP1, SGTA, SH2B1, SH3GLB1, SHARPIN, SHTN1, SIGIRR, SIRPA, SKA2, SKIC8, SKP1, SLC12A5, SLC16A1, SLC17A7, SLC1A4, SLC25A11, SLC25A23, SLC25A25, SLC25A28, SLC25A29, SLC25A3, SLC25A36, SLC25A39, SLC25A4, SLC25A46, SLC25A5, SLC25A6, SLC30A9, SLC39A6, SLC4A7, SLC6A6, SLIRP, SLTM, SLU7, SMAD2, SMARCA2, SMARCA5, SMARCB1, SMDT1, SMIM14, SMIM19, SMIM26, SMIM29, SMIM7, SMPD4, SMS, SMYD2, SNAP25, SNAP91, SNAPIN, SNCB, SNCG, SND1, SNF8, SNRNP200, SNRNP25, SNRPA1, SNRPC, SNRPD1, SNRPD2, SNRPD3, SNRPE, SNRPF, SNRPN, SNTB2, SNU13, SNX1, SOD1, SON, SORBS2, SORT1, SPAG7, SPART, SPG7, SPINK4, SPSB3, SPTAN1, SPTBN5, SRP14, SRP19, SRP68, SRRM1, SRRM2, SRRM3, SRSF1, SRSF10, SRSF11, SRSF4, SRSF5, SRSF9, SSB, SSBP1, SSNA1, SSR1, SSRP1, SSU72, ST13, STAG2, STARD7, STAT1, STAT2, STAT3, STAU1, STIP1, STK11, STK25, STK39, STMP1, STOML2, STRAP, STT3B, STUB1, STX16, STX3, STX7, STX8, STXBP1, STXBP5, SUCLA2, SUCLG1, SUGP2, SUGT1, SUMO1, SUMO2, SUMO3, SUPT16H, SUPT5H, SURF1, SURF2, SV2B, SYCE1L, SYNCRIP, SYNE2, SYNJ1, SYP, SYT1, TADA3, TAF7, TAF9, TAOK1, TARDBP, TAX1BP1, TBCA, TBCB, TBL1XR1, TCEA1, TCEA2, TCEAL8, TCF25, TCP1, TESK1, TFG, TFRC, THOC7, THRAP3, TIA1, TIAL1, TIMM10, TIMM13, TIMM17A, TIMM17B, TIMM23, TIMM8B, TIMMDC1, TJP2, TM2D1, TM2D3, TM9SF3, TMBIM6, TMCC2, TMED4, TMED9, TMEM106C, TMEM126B, TMEM127, TMEM132A, TMEM141, TMEM147, TMEM14C, TMEM160, TMEM165, TMEM167A, TMEM167B, TMEM183A, TMEM208, TMEM230, TMEM237, TMEM245, TMEM259, TMEM33, TMEM50B, TMEM63B, TMEM9B, TMX2, TMX4, TNIP1, TNKS2, TNPO1, TOB2, TOM1L2, TOMM20, TOMM22, TOMM40, TOMM5, TOMM70, TOP2B, TOR1AIP2, TP53INP2, TPD52L2, TPPP3, TRA2B, TRAK1, TRAPPC1, TRAPPC2L, TRAPPC3, TRAPPC4, TRAPPC6A, TRIM36, TRIM37, TRIM44, TRIR, TRMT112, TSC2, TSG101, TSLIG1, TSNAX, TSPAN3, TSPAN31, TSPAN5, TSPAN7, TSPYL1, TSR2, TSR3, TTC1, TTC19, TUB, TUBA1A, TUBA1B, TUBA4A, TUBB4B, TUBG1, TUBGCP2, TUFM, TULP1, TUSC2, TUSC3, TXN2, TXNDC15, TXNL1, TXNL4A, UBA1, UBA3, UBAC1, UBAP1, UBE2A, UBE2D2, UBE2E1, UBE2G1, UBE2G2, UBE2J2, UBE2K, UBE2L3, UBE2M, UBE2N, UBE2Q1, UBE2QL1, UBE2V1, UBE2Z, UBL5, UBQLN1, UBQLN2, UBR3, UBR5, UBTF, UBXN1, UBXN4, UBXN6, UCKL1, UFC1, UFD1, UGP2, ULK1, UNC119, UNC13B, UNC50, UPF1, UPF3A, UQCC2, UQCC3, UQCR10, UQCR11, UQCRB, UQCRC1, UQCRC2, UQCRFS1, UQCRQ, UROS, USF2, USO1, USP10, USP2, USP33, USP47, USP7, USP9X, VAMP2, VAPA, VAPB, VBP1, VCP, VDAC2, VDAC3, VEGFB, VEZF1, VMA21, VMA22, VOPP1, VPS13C, VPS25, VPS26A, VPS26B, VPS28, VPS29, VPS35, VPS39, VPS4A, VPS51, VTI1B, WAC, WASF3, WASHC1, WASHC3, WASL, WBP1, WBP11, WBP2, WDR13, WDR33, WDR45, WDR6, WDR82, WDTC1, WIPI2, WLS, WNK1, WNK2, WRNIP1, XPO1, XRCC5, XRCC6, YARS1, YIF1B, YIPF3, YIPF4, YPEL2, YPEL3, YTHDC1, YTHDF2, YWHAE, YWHAZ, YY1, YY1AP1, ZBTB4, ZBTB7A, ZC3H15, ZDHHC2, ZDHHC5, ZFAND6, ZFR, ZFTRAF1, ZFYVE27, ZMAT2, ZMYM2, ZMYND19, ZNF207, ZNF32, ZNF358, ZNF385A, ZNF428, ZNF580, ZNF664, ZNHIT1, ZRANB1, ZRANB2, ZSCAN18
